Paper: PMC5826210
Source: Rummagene, which extracts columns of genes from supplementary tables. Genes are given as human symbols even where the study used another organism, and not in the table's order.

Column: dddt-12-349.nxml--Formulation_code; dddt-12-349.nxml--Code
Caption: data for first order, zero order, Higuchi plot and Korsmeyer–Peppas model are summarized in **Table 3**  Release kinetics of glimepiride from matrix patches having different ratios of polymersG1G2G3G4G5G6G7G8G9
Genes (6): MSH5, PRB3, GPANK1, BAG6, CLIC1, C6orf47
